Paper: PMC5980699
Source: Rummagene, which extracts columns of genes from supplementary tables. Genes are given as human symbols even where the study used another organism, and not in the table's order.

Column: v1.xml-Table_2-Gene
Genes (31): COMT AKR1D1 SHBG SULT1A1 PGR CYP1B1 UGT2B17 HSD3B2 CYP3A5 CYP3A4 SULT2A1 CYP17A1 AKR1C3 SRD5A1 AKR1C2 AKR1C1 UGT2B15 ESR1 SULT1E1 HSD17B3 ESR2 HSD3B1 UGT1A1 AR HSD17B2 CYP11A1 CYP19A1 CYP1A1 AKR1C4 HSD17B1 SRD5A2
